Paper: PMC4400846
Gene lists read by software from the paper's tables and supplementary files (Rummagene). Names were converted to human gene symbols, whatever the organism studied; row order is not kept.

Column: v1.xml-Table_1-Gene_Name
Genes (6): GDNF GAPDH VDR BDNF CNTF NTF3
